Paper: PMC8892003
Source: Rummagene, which extracts columns of genes from supplementary tables. Genes are given as human symbols even where the study used another organism, and not in the table's order.

Column: main.nxml--T_cell_receptor_pathway
Caption: samples from chickens on the control diet compared to those on the supplemented diet **Table 5**  Select Kyoto Encyclopedia of Genes and Genomes (KEGG) signaling pathways and the specific peptides that are different between jejunum tissue from chickens on a control diet compared to those on a diet supplemented with a microencapsulated blend of organic acids and botanicals in a necrotic enteritis challenge modelBIRC3BTKCARD11CHUKCSNK2A1LCKMAP3K14MAP3K7NFKB1PLCG1PLCG2PRKCQTAB3TRAF2TRAF6ZAP70
Genes (20): AKT1, AKT3, CARD11, FYN, GSK3B, ITK, LCK, MAP2K1, MAP2K2, MAP3K14, MAP3K7, MAPK14, NFATC1, NFATC3, NFKB1, PDPK1, PLCG1, PRKCQ, SOS1, ZAP70

Column: main.nxml--TNF_signaling_pathway
Genes (16): AKT1, AKT3, BIRC3, CASP8, CEBPB, CHUK, MAP2K1, MAP3K14, MAP3K5, MAP3K7, MAPK14, NFKB1, RPS6KA5, SOCS3, TAB3, TRAF2

Column: main.nxml--NF-κB_signaling_pathway
Genes (16): BIRC3, BTK, CARD11, CHUK, CSNK2A1, LCK, MAP3K14, MAP3K7, NFKB1, PLCG1, PLCG2, PRKCQ, TAB3, TRAF2, TRAF6, ZAP70
